Paper: PMC7308782
Source: Rummagene, which extracts columns of genes from supplementary tables. Genes are given as human symbols even where the study used another organism, and not in the table's order.

Column: main.nxml--Genes
Genes (15): DDX60, GBP1, HERC5, HERC6, IFIH1, IFIT1, IRF7, IRF9, ISG15, MX1, OAS1, OAS2, OASL, RIGI, STAT1
